Paper: PMC13673134
Gene lists read by software from the paper's tables and supplementary files (Rummagene). Names were converted to human gene symbols, whatever the organism studied; row order is not kept.

Column: NOP2-13-e70928-s001.docx-0-Code
Genes (11): BBS9 C12orf57 C2 C3 C4A C5 C6 C7 C9 PLAC8 SUPT20H
